Paper: PMC10010186
Gene lists read by software from the paper's tables and supplementary files (Rummagene). Names were converted to human gene symbols, whatever the organism studied; row order is not kept.

Column: dddt-17-743.nxml--Targets
Caption: **Table 4**  Molecular Docking ResultsSTAT3E-Ferulic acidCitric acidDallic acidAdenosineMAPK1PIK3CAEGFRNFKB1
Genes (5): EGFR MAPK1 NFKB1 PIK3CA STAT3
